Paper: PMC10359548
Source: Rummagene, which extracts columns of genes from supplementary tables. Genes are given as human symbols even where the study used another organism, and not in the table's order.

Column: thorax-2022-219651supp001.pdf-1-Up
Genes (17): BATF2 CCL3 CCL3L3 FOLR3 GPATCH3 HES6 HLA-DRB5 IER3 MLLT11 PLEKHG2 PRUNE2 RSAD2 SASS6 TNF TNFAIP3 TSPOAP1 ZNF768

Column: thorax-2022-219651supp001.pdf-3-Down
Genes (19): BRD10 C8B CXCL5 EIF2A ERC1 FILIP1L FTSJ3 GALNT6 GINM1 HLA-DQB1 IGF1 KIF20B MAML2 PDCD1LG2 PPTC7 PRPF39 SBDS SCFD1 ZNF331

Column: thorax-2022-219651supp001.pdf-7-Gene_name
Genes (19): AHNAK APOE CFAP45 CIRBP HYDIN LAMTOR4 MIF NR2F2 ODAD4 PKN2 RESF1 RPS14 RPS18 RSAD2 SAA1 SLC37A1 SMIM3 SPMIP6 TGM3

Column: thorax-2022-219651supp001.pdf-8-Down
Genes (20): AIF1L ALDH1A3 AQP5 ATP12A CCN2 CEACAM5 FCGBP FUT3 KRT15 NDRG2 PDZK1IP1 PRSS8 PSCA RPTN S100A14 S100A16 S100A7 TMPRSS2 TRNP1 VSIG2
